Source: Rummagene, which extracts columns of genes from supplementary tables. Genes are given as human symbols even where the study used another organism, and not in the table's order.

Genes (157): ACBD4, ADGRF4, AGBL2, AGER, AGPAT1, AMT, APLNR, APOC1, APOE, ARHGAP1, ARHGAP27, ARIH2, ARL17A, ARL17B, ASB16, ATF6B, ATG13, ATRIP, BAG6, BCKDK, BIN1, BTNL2, C1QTNF4, C3orf62, C4A, C4B, CCDC71, CD2AP, CDC25A, CELF1, CELSR3, CFAP119, CFB, CNTF, CPLX1, CRCP, CRHR1, CYP21A2, DALRD3, DDB2, DGKQ, DNM3, DTX4, EHMT2, FAHD2A, FAM180B, FGFRL1, FMNL1, FNBP4, GAK, GOSR2, GPAT2, GPX1, HDAC5, HEXIM2, HLA-DOB, HLA-DQA1, HLA-DQA2, HLA-DQB1, HLA-DQB2, HLA-DRA, HLA-DRB1, HLA-DRB5, HSD3B7, IDUA, IHO1, IP6K2, KANSL1, KAT8, KCNIP3, KIF24, KLHDC8B, LAMB2, LRRC37A, LRRC37A2, LY6G5B, LY6G5C, MADD, MAEA, MAL, MAPT, MED13, MED19, METTL13, MICB, MS4A2, MS4A3, MS4A4A, MS4A4E, MS4A6A, MTCH2, MYBPC3, NCKIPSD, NDUFAF3, NDUFS3, NECTIN2, NICN1, NME6, NOTCH4, NR1H3, NSF, NUDT2, NUP160, P4HTM, PACSIN3, PBX2, PCGF3, PFKFB4, PICALM, PLEKHM1, PRKAR2A, PROM2, PRRT1, PRSS3, PRSS36, PRSS53, PSMB9, PSMC3, PTPMT1, PTPRJ, QRICH1, RAPSN, RHOA, RNF5, SETD1A, SHISA5, SLC26A1, SLC26A6, SLC39A13, SPPL2C, STX1B, STX4, TAP1, TAP2, TCTA, TMEM175, TMX2, TREX1, TSBP1, UBAP1, UBE2R2, USP4, UVSSA, VAMP4, VKORC1, VKORC1L1, WDR6, WHR1, WNT3, YPEL4, ZDHHC5, ZNF112, ZNF408, ZNF514, ZNF589, ZNF646, ZNF668
Column: supp_gr.275515.121_Supplemental_Table_S2.xlsx-all-Gene_Symbol
Caption: Supplemental Material

Genes (307): ABCA1, ABCA7, ABCA8, ABI3, ACE, ACSL6, ADAM10, ADAMTS1, ADAMTS20, ADAMTS4, ADAMTS9, ADARB2, ADCY8, AFF1, AHNAK, AKR7A3, ALDH4A1, ALPK2, ANKRD22, ANKRD31, ANKRD55, ANO4, ANTXR1, AOX1, AP2A2, APH1B, APOB, APOC1, APOE, ARHGAP20, ARID1B, ATM, ATP5F1C, ATP5PF, ATXN7L1, BAALC, BCAM, BCAS3, BCHE, BCL3, BDH1, BICRA, BIN1, BMPER, BSG, CACNA1G, CACNA2D3, CADM2, CAMK4, CASS4, CATSPERB, CBLC, CCDC134, CCDC85C, CCZ1B, CD2AP, CD33, CDC42EP3, CDC42SE2, CDC5L, CDH1, CDKAL1, CDON, CEACAM20, CELF1, CELF2, CEP63, CHRNA2, CIMAP3, CKM, CLASRP, CLMN, CLNK, CLPTM1, CLU, CNTNAP2, CNTNAP5, COBL, COL25A1, CR1, CRADD, CRHR1, CSMD1, CTNNA2, CYCS, DCHS2, DDX18, DIP2C, DISC1, DLC1, DMXL1, DNAH6, DST, ECHDC3, EDIL3, EFNA5, EFR3A, EGLN3, ELMO1, EPC2, EPHA1, EPOP, EXOC4, FAM20C, FARP1, FAT1, FAT3, FBXL13, FBXL7, FBXO40, FERMT2, FGF10, FMN2, FNIP1, FOXE1, FRMD4A, GAB2, GABRG3, GLIS3, GPC6, GPR180, GRIN2B, GRIN3A, GTF2H3, HDAC9, HECW1, HESX1, HLA-DRA, HLA-DRB1, HLA-DRB5, HMCN1, HMGA2, HS3ST1, HTR7, IGH, IGSF23, IL19, IL6, INPP5D, IQCK, IQGAP2, IRAK1BP1, IRF6, ITGA1, ITGA6, JPH3, KAT8, KBTBD8, KCNN2, KCNN3, KIR3DL2, KLHL4, KSR2, LHX1, LIMS2, LIN28B, LINGO2, LIPC, LIPG, LUZP2, MAP3K21, MAP4K4, MAPK7, MAPT, MECOM, MEF2C, MEGF10, MOBP, MPP7, MPZL1, MS4A2, MS4A3, MS4A4A, MS4A6A, MSRA, MTHFD1L, MTRES1, MYO16, NCKAP5, NCS1, NDUFAF6, NECTIN2, NEK10, NFIB, NFIC, NKAIN2, NME8, NME9, NR3C2, NRSN1, OARD1, OR4S1, OSBPL6, PAK2, PARVB, PAX2, PAX5, PCDH11X, PCDH7, PCED1B, PCNX1, PCSK5, PDE1A, PDE7B, PDS5B, PEX6, PICALM, PIK3R1, PKNOX2, PLCG2, PLEKHG1, PLPP4, POLN, PPP1R37, PPP1R3B, PPP4R3A, PRRC2C, PTK2B, PTPRG, RAB20, RAPGEF6, RASSF5, RELB, RELN, RFC3, RHBDF1, RIMBP2, RORA, SAP30L, SASH1, SCAPER, SCARB1, SCIMP, SDR9C7, SEC24B, SELENOO, SELP, SEMA3C, SESTD1, SFSWAP, SFT2D2, SH2D4B, SH3RF1, SHANK2, SIK1, SLC10A2, SLC24A4, SLC2A13, SLC2A9, SLC44A5, SLC4A1AP, SLC4A8, SLC9A9, SLMAP, SMIM45, SORD, SORL1, SPPL2A, SPSB1, SQSTM1, ST18, ST6GAL1, STAG3, STK11, STK24, STK32B, SUCLG2, SYK, SYNGAP1, TAFA5, TAS2R5, TBXAS1, TCF7L2, TECTA, TENM4, TENT5A, TFEB, TGM6, THSD4, TIAM2, TIMP2, TMCO4, TNXB, TOMM40, TOP1, TRAPPC6A, TREM2, TREML2, TRH, TRIM56, TRIP4, TRPM1, TTLL7, TUSC1, UBE2D2, UTS2B, VAT1L, VSNL1, WNT3, ZCWPW1, ZNF224, ZNF273, ZNF292, ZNF320, ZNF599, ZNF804A, ZPBP
Column: supp_gr.275515.121_Supplemental_Table_S5.xlsx-AD_GWAS_download-Unnamed_13
Caption: Supplemental Material

Genes (314): ABCA1, ABCA7, ABCA8, ABI3, ACE, ADAM10, ADAMTS4, ADARB2, ADCY8, AFF1, AGBL1, AGFG2, AHCYL1, AHNAK, AICDA, AKAP9, AKR7A3, ALDH1A2, ALDH4A1, ALPK2, ANGPT4, ANKRD22, ANKRD31, ANKRD55, ANO3, ANO4, ANTXR1, AOX1, AP2A2, AP4M1, APH1B, APOB, APOC1, APOE, ARAP2, ARHGAP20, ARIH1, ARK2C, ARVCF, ATP5F1C, ATP5PF, ATXN7L1, BCAM, BCAS3, BCKDK, BCL3, BIN1, BMP1, BMPER, BSG, BZW2, C10orf71, CACNA1G, CACNA2D3, CADM2, CAMK4, CASS4, CATSPERB, CBLC, CCDC134, CCDC85C, CCDC89, CCRL2, CD2AP, CDC42EP3, CDC42SE2, CDH1, CDH13, CDKAL1, CDON, CEACAM20, CELF1, CELF2, CEP63, CFAP20DC, CFAP74, CHRNA2, CIMAP3, CKAP5, CLASRP, CLMN, CLPTM1, CLU, CNTNAP2, COL12A1, COL18A1, COL25A1, COL4A4, COLGALT2, CR1, CR1L, CRADD, CSMD1, CTNNA2, CYCS, DAPL1, DCAF7, DCHS2, DIP2C, DLX5, DMXL1, DNAH6, DSCAML1, DSG2, DST, DVL2, EFR3A, EGLN3, ELL, ELMO1, EPHX2, ERBB4, EXOC4, EYA4, F13A1, FAM163A, FAM240B, FARP1, FAT3, FBXL13, FBXL7, FBXO40, FERMT2, FGF10, FMN2, G3BP1, GABRG3, GLIS3, GOLIM4, GPC6, GPR180, GRIN2B, GSK3B, GTF2H3, HDAC9, HECW1, HMCN1, HRK, HSPG2, IGSF23, IL19, IL34, IL6R, INSIG1, IQCK, IQGAP2, IRAK1BP1, IRF2, IRF6, ITSN2, JPH3, KAT8, KAZN, KCNN2, KCNN3, KDM1B, KSR2, LAMA1, LAMP1, LARS1, LIMS2, LIN28B, LIPG, LOC124906010, LRAT, LUZP2, MADD, MAP2K5, MAP4K4, MAPK7, MECOM, MED12L, MEGF10, MEIOSIN, MICAL2, MOBP, MPP7, MPZL1, MS4A4A, MS4A6A, MSH2, MTHFD1L, MYO16, NAALADL2, NARS2, NCS1, NDUFA12, NDUFAF6, NECTIN2, NEGR1, NEK10, NFIC, NIT2, NKAIN2, NKAIN3, NME9, NRXN1, NRXN3, OARD1, OSBPL6, OTOF, PAK2, PARVB, PAX2, PCDH11X, PCNX1, PCSK6, PDE1A, PDS5B, PEX6, PHF14, PICALM, PILRA, PKNOX2, PLCG2, PLCL1, PLEKHG1, PLPP4, PNPLA7, PPP1R42, PRRC2C, PTK2B, PTPRG, PUM3, PUS1, RAB20, RASSF5, RASSF8, RBFOX1, RDX, RELB, RELN, RHBDF1, RIMBP2, RSPO4, SACK1E, SAP30L, SCAPER, SCARB1, SDR42E2, SDR9C7, SEC24B, SELENOO, SELP, SENP7, SESTD1, SETD7, SFT2D2, SGK1, SH2D4B, SH3RF1, SHANK2, SLC14A2, SLC24A4, SLC25A48, SLC28A1, SLC2A9, SLC44A5, SLC4A1AP, SLC4A8, SLC9A9, SLMAP, SNX9, SORCS3, SORD, SORL1, SP6, SPI1, SPON1, SPPL2A, SPRED2, SPSB1, ST6GAL1, STAG3, STK11, STK24, STK32B, SUCLG2, SYNGAP1, SYNJ1, TAFA5, TAS2R5, TBXAS1, TCF7L2, TECTA, TENM4, TFEB, TGFB2, TGM6, THSD4, TIAM2, TLN2, TMC5, TMCO4, TMEM132C, TMEM94, TOMM40, TOP1, TREM2, TRIP4, TRIQK, TULP4, UBE2L3, UBXN11, UTS2B, VAT1L, VSNL1, WAC, WDR41, ZAP70, ZCWPW1, ZNF232, ZNF292, ZNF320
Column: supp_gr.275515.121_Supplemental_Table_S5.xlsx-AD_GWAS_download-Unnamed_17
Caption: Supplemental Material

Genes (73): ABCA1, ABCA7, ABI3, ACE, ADAM10, ADAMTS4, ANKRD31, ANKRD55, APOB, APOC1, APOE, ATP5F1C, BCAM, BCAS3, BCL3, BIN1, CACNA1G, CASS4, CBLC, CD2AP, CD33, CEACAM20, CELF1, CHRNA2, CLASRP, CLNK, CLPTM1, CLU, CNTNAP2, CNTNAP5, CR1, CTNNA2, ECHDC3, EPHA1, FERMT2, FRMD4A, GAB2, GLIS3, HESX1, HLA-DRA, HLA-DRB1, IGSF23, INPP5D, KIR3DL2, LIPC, LIPG, MS4A2, MS4A4A, MS4A6A, MTHFD1L, NECTIN2, NME8, OARD1, OR4S1, PDE7B, PICALM, PLCG2, PPP1R37, PTK2B, RELB, SAP30L, SCARB1, SCIMP, SEMA3C, SLC24A4, SORL1, SUCLG2, TCF7L2, TENT5A, TOMM40, TRAPPC6A, TREM2, ZCWPW1
Column: supp_gr.275515.121_Supplemental_Table_S5.xlsx-AD_selection_and_blocks-REPORTED_GENE_S
Caption: Supplemental Material

Genes (64): ABCA1, ABCA7, ABI3, ADAM10, ADAMTS4, ALDH1A2, ANKRD31, ANKRD55, APOB, APOC1, APOE, ATP5F1C, BCAM, BCAS3, BCL3, BIN1, BZW2, CACNA1G, CASS4, CBLC, CCRL2, CD2AP, CEACAM20, CELF1, CHRNA2, CLASRP, CLPTM1, CLU, CNTNAP2, CR1, CTNNA2, FERMT2, GLIS3, IGSF23, IL6R, LIPG, MADD, MS4A4A, MS4A6A, MTHFD1L, NECTIN2, NKAIN3, OARD1, PHF14, PICALM, PILRA, PLCG2, PTK2B, RBFOX1, RELB, SAP30L, SCARB1, SDR42E2, SLC24A4, SORL1, SPON1, SUCLG2, SYNJ1, TCF7L2, TMC5, TOMM40, TREM2, UBE2L3, ZCWPW1
Column: supp_gr.275515.121_Supplemental_Table_S5.xlsx-AD_selection_and_blocks-SNP_GENE_IDS
Caption: Supplemental Material

Genes (169): AAK1, ACMSD, APOE, ASXL3, ATF6, BAG3, BIN3, BMP4, BRIP1, BST1, C5orf24, CA8, CAB39L, CAMK2D, CCDC62, CCDC82, CD19, CEL, CHD9, CHL1, CHRNB1, CLCN3, CLRN3, CNKSR3, CNTN1, COL13A1, COL18A1, COL5A2, COQ7, CRHR1, CRLS1, CTC1, CTSB, CYRIB, DAAM1, DDRGK1, DGKQ, DLG2, DNAH17, DSG3, DYRK1A, ELOVL7, FAM171A1, FAM171A2, FAM47E, FAM47E-STBD1, FBRSL1, FCGR2A, FER, FGD4, FGF20, FRRS1L, FYN, GAK, GALC, GBA1, GBF1, GCH1, GPNMB, GXYLT1, HIP1R, HLA-DQB1, HLA-DRA, HLA-DRB5, HTR2A, IGSF9B, IL1R2, INPP5F, IP6K2, ISM1, ITGA8, ITPKB, KANSL1, KCNIP3, KCNIP4, KCNS3, KLHDC1, KPNA1, KRTCAP2, LCORL, LDLRAD4, LHFPL2, LMNB1, LRRK2, LSM7, MAP3K14, MAP4K4, MAPT, MBNL2, MCCC1, MDGA2, MED12L, MEX3C, MICU3, MIPOL1, MMRN1, MX2, NDUFAF2, NOD2, NSF, NUCKS1, OCA2, ODAPH, OGFOD2, PABPN1L, PAM, PBX1, PDE10A, PLEKHN1, PLPPR1, PMVK, PPFIBP1, PRDM15, PRKN, PRSS53, RAB29, RETREG3, RIMS1, RIT2, RNF141, RPS12, RPS6KL1, SATB1, SCAF11, SCARB2, SCN3A, SEMA4A, SEMA5A, SETD1A, SH3GL2, SIPA1L2, SLC2A13, SLC41A1, SLC44A4, SNCA, SP1, SPPL2B, SPTSSB, STAP1, STBD1, STK39, SV2C, SYT11, SYT17, SYT4, TAS1R2, TCIM, TMC3, TMEM163, TMEM175, TMEM229B, TOX3, TPM1, TRIM40, TRPS1, UBAP2, UBTF, UNC13B, USP25, VAMP4, VPS13C, WNT3, WWOX, ZFAT, ZNF184, ZNF277, ZNF608, ZNF98, ZP3
Column: supp_gr.275515.121_Supplemental_Table_S5.xlsx-PD_GWAS_download-Unnamed_13
Caption: Supplemental Material

Genes (99): AAK1, AGAP1, APOE, ASXL3, ATF6, BAG3, BCKDK, BIN3, BRINP1, BRIP1, BST1, CA8, CAB39L, CCDC62, CCDC82, CLCN3, CLRN3, CNTN1, COL13A1, COL5A2, CTC1, CYRIB, DGKQ, DLG2, DNAH17, DSG3, DYRK1A, ELOVL7, FAM171A2, FYN, GAK, GBA1, GBF1, GCH1, GPNMB, GPR65, GXYLT1, HIP1R, IGSF9B, INPP5F, IP6K2, ITGA2B, ITGA8, ITIH1, ITPKB, KCNIP3, KCNIP4, KCNS3, KLHDC1, KPNA1, LCORL, LHFPL2, LRRK2, LTK, MAP4K4, MCCC1, MED12L, MIPOL1, MUC19, MX2, NDUFAF2, NOD2, NUCKS1, ODAPH, PAM, PMVK, PRDM15, PRKN, RAB29, RETREG3, RIT2, RNF141, RPS6KL1, SCN2A, SEMA5A, SETD1A, SH3GL2, SIPA1L2, SLC2A13, SLC41A1, SLC50A1, SNCA, SP1, SPTSSB, SREBF1, STAP1, SYT17, TBC1D5, TCEANC2, TMEM163, TMEM175, TMEM229B, TMPRSS9, TPM1, TRPS1, UBAP2, UBTF, UNC13B, ZP3
Column: supp_gr.275515.121_Supplemental_Table_S5.xlsx-PD_GWAS_download-Unnamed_17
Caption: Supplemental Material

Genes (119): ACMSD, BAG3, BIN3, BRIP1, BST1, C5orf24, CAB39L, CAMK2D, CCDC62, CD19, CEL, CHD9, CHRNB1, CLCN3, CNTN1, COL18A1, COQ7, CRHR1, CRLS1, CTSB, DDRGK1, DGKQ, DLG2, DNAH17, DYRK1A, ELOVL7, FAM171A1, FAM171A2, FAM47E, FAM47E-STBD1, FBRSL1, FCGR2A, FER, FGD4, FGF20, FRRS1L, FYN, GAK, GALC, GBA1, GBF1, GCH1, GPNMB, GXYLT1, HIP1R, HLA-DQB1, HLA-DRA, HLA-DRB5, IGSF9B, IL1R2, INPP5F, IP6K2, ITGA8, ITPKB, KANSL1, KCNIP3, KCNS3, KPNA1, KRTCAP2, LCORL, LHFPL2, LRRK2, MAP3K14, MAP4K4, MAPT, MBNL2, MCCC1, MED12L, MEX3C, MICU3, NDUFAF2, NOD2, NSF, NUCKS1, OGFOD2, PAM, PBX1, PLPPR1, PMVK, PPFIBP1, PRKN, RAB29, RETREG3, RIMS1, RIT2, RNF141, RPS12, RPS6KL1, SATB1, SCARB2, SEMA4A, SETD1A, SH3GL2, SIPA1L2, SLC44A4, SNCA, SPPL2B, SPTSSB, STK39, SV2C, SYT11, SYT17, SYT4, TMEM163, TMEM175, TMEM229B, TOX3, TPM1, UBAP2, UBTF, VAMP4, VPS13C, WNT3, WWOX, ZFAT, ZNF184, ZNF277, ZNF608, ZNF98
Column: supp_gr.275515.121_Supplemental_Table_S5.xlsx-PD_selection_and_blocks-REPORTED_GENE_S
Caption: Supplemental Material

Genes (19): CAMK2D, CCN6, DDRGK1, DNM1L, FBRSL1, FCGR2A, GPR65, HLA-DQA1, IGSF9B, KRTCAP2, MBNL2, MCCC1, MMRN1, MUC19, RAB25, RAB29, RIMS1, SLC41A1, SYT10
Column: supp_gr.275515.121_Supplemental_Table_S5.xlsx-PD_selection_and_blocks-DOWNSTREAM_GENE_ID
Caption: Supplemental Material

Genes (62): BAG3, BCKDK, BIN3, BRIP1, BST1, CAB39L, CCDC62, CLCN3, CNTN1, DGKQ, DLG2, DNAH17, DYRK1A, ELOVL7, FAM171A2, GAK, GBA1, GBF1, GCH1, GPNMB, GPR65, GXYLT1, HIP1R, IGSF9B, INPP5F, IP6K2, ITGA8, ITPKB, KCNIP3, KCNS3, KPNA1, LCORL, LHFPL2, LRRK2, MAP4K4, MCCC1, MED12L, MUC19, NDUFAF2, NOD2, PAM, PMVK, PRKN, RAB29, RETREG3, RIT2, RNF141, RPS6KL1, SETD1A, SH3GL2, SIPA1L2, SLC2A13, SNCA, SPTSSB, SYT17, TBC1D5, TMEM163, TMEM175, TMEM229B, TPM1, UBAP2, UBTF
Column: supp_gr.275515.121_Supplemental_Table_S5.xlsx-PD_selection_and_blocks-SNP_GENE_IDS
Caption: Supplemental Material

Genes (16): ADGRD1, C9orf72, CFAP410, IDE, IQCF5, KIF5A, LRFN2, MGLL, MOBP, MYO18B, NUDT12, PFKP, SARM1, TBK1, TMPRSS2, UNC13A
Column: supp_gr.275515.121_Supplemental_Table_S5.xlsx-ALS_GWAS_download_and_blocks-Unnamed_13
Caption: Supplemental Material

Genes (10): ADGRD1, IDE, KIF5A, MOB3B, MOBP, OPCML, SARM1, SUSD2, TBK1, UNC13A
Column: supp_gr.275515.121_Supplemental_Table_S5.xlsx-ALS_GWAS_download_and_blocks-Unnamed_17
Caption: Supplemental Material

Genes (154): AKAP6, AMBRA1, ANK3, ATP2A2, ATP2B2, BANK1, BCL11B, BEND4, BTN2A1, BTN2A2, BTN3A1, BTN3A2, CACNA1I, CACNB2, CADPS, CBLB, CHRNA3, CHRNA5, CLCN3, CLEC17A, CNNM2, CNOT1, CNTN4, CSMD1, CUEDC2, DCC, DGKI, DRAXIN, EGR2, ENOX1, ESRRB, ETF1, EXT1, F2, FADS2, FBXW12, FGFR1, FHIT, FURIN, GALNT1, GALNT10, GID4, GIGYF2, GLT8D1, GMIP, GRAMD1B, GRIK1, GRIN2A, GUCY1A2, H2BC15, HCN1, HDAC4, HFE, HLA-DRB5, IGSF9B, IMMP2L, IMPA2, ITIH3, KCNB1, KCNN2, KDM3B, KIF21B, KIF5C, KIZ, LRFN5, LRRC20, MACROD2, MAIP1, MDK, MMP16, MPHOSPH9, MRTFA, MUC22, MYO18A, NAALADL2, NEDD4L, NEGR1, NEURL1, NGEF, NPAS3, NRGN, NT5C2, NTM, NTRK3, OLFM4, OR2M4, PALB2, PALS2, PARD3B, PCDH9, PCLO, PDE4B, PKP4, PLCL1, PMFBP1, POM121L2, PPP1R13B, PPP2R2B, PPP2R5C, PRKG1, PRPF3, PTH2R, PTPRF, PXDNL, RASGRP4, RBFOX1, RERE, RFT1, RGS6, RHOJ, RPS6KL1, RPTOR, RSRC1, RSU1, RTN1, SCAND3, SEMA3A, SFTA2, SGSM2, SHISA9, SLC30A9, SLC35F2, SNAP91, SNORC, SORCS3, SOX5, SPPL3, SRPK2, SRR, STAG1, SYNE1, SYNGAP1, TAF1C, TCAIM, TCF4, TENM2, TENM4, THOC7, TMEM219, TRIM33, TSNARE1, TWF2, VRK2, ZCCHC7, ZFPM2, ZKSCAN3, ZMIZ1, ZNF568, ZNF615, ZNF804A, ZNF823, ZSCAN31, ZSCAN9, ZSWIM6
Column: supp_gr.275515.121_Supplemental_Table_S5.xlsx-Autism_GWAS_downlaod-SNP_GENE_IDS
Caption: Supplemental Material

Genes (331): ABCG1, ACTL7A, ADAM19, ADAMTS14, ADAMTS16, ADCY1, ADCY2, ADD3, ADGRE1, AIFM1, AK5, AKAP6, AMBRA1, AMPD3, ANK3, ANKS1B, ANTXR2, ARHGEF10L, ARHGEF15, ARSG, ASAP2, ASCC2, ASTN2, ATP2A2, ATP2B2, ATP6V1E2, ATP8B3, AUTS2, BABAM2, BANK1, BCL11B, BICRAL, BRINP1, BRWD1, C11orf21, CABLES1, CACNA1I, CACNA2D2, CACNB2, CACNB3, CADM2, CADM3, CAMK1D, CAMKMT, CCDC102B, CCDC170, CCDC7, CD47, CDAN1, CDC25B, CDH11, CDH23, CDH4, CEP85L, CERS6, CFAP221, CGNL1, CHRNA3, CLEC17A, CLHC1, CLTA, CMTM8, CNNM2, CNTN1, CNTN4, CNTN5, COMMD10, COMT, CPNE8, CRACDL, CSMD1, CSMD2, CTNNA2, CTSF, CTSH, CUBN, CUL4A, DCC, DEPTOR, DGKB, DGKH, DGKI, DLC1, DMTF1, DOCK4, DPF1, DPP10, DPY19L3, EFCAB10, ENOX1, ENTREP1, FADS2, FAM177A1, FAM178B, FAT4, FBLN1, FBXL17, FGF12, FGFR1, FGGY, FLT1, FSTL5, FURIN, FXR1, FYCO1, FYN, GARNL3, GFI1B, GFRA2, GID4, GIGYF1, GLT8D1, GMIP, GPM6A, GRAMD1B, GRIK1, GRIK5, GRIN2A, GRIP1, GRTP1, GSDME, HCN1, HCRTR2, HDAC4, HDAC5, HDAC7, HDAC9, HIVEP2, HLCS, HLF, HNRNPC, HYCC1, IFT88, IGSF9B, IMMP2L, INPP4A, INTS7, IPO8, ITIH1, ITIH3, JADE2, JPH3, KCNB1, KCNG1, KCNN2, KCNS1, KCNS3, KDM3B, KIAA1549L, KIF21B, KIF5B, KIF5C, KMT2D, KPNA4, KSR2, LAMP3, LAYN, LETM2, LINGO2, LMAN2L, LMO7, LRFN5, LTN1, MACROD1, MACROD2, MAP2K5, MAPK8IP1, MAU2, MCTP1, MGAT4A, MKLN1, MPHOSPH9, MVB12B, MYO16, MYO18A, MYO18B, MYOM3, NAALADL2, NALCN, NCAM1, NCAN, NEGR1, NEURL1, NFIA, NFIX, NFYC, NGEF, NLGN1, NLRC5, NPAS3, NRF1, NRG1, NRG3, NRGN, NT5C2, NTRK3, NUMB, OLFM4, OSBP2, OTUD7A, PACS1, PALB2, PALS2, PARP10, PC, PCDH12, PCDH15, PCED1B, PCLO, PDE10A, PDE3B, PDE4B, PDZD2, PIK3C2A, PLCB4, PLCL1, PMFBP1, PPP1R13B, PPP2R2B, PRKAG2, PRKCA, PROM1, PRPF3, PRSS35, PRSS36, PTPRF, PTPRG, PTS, PXDNL, RASAL2, RASGRF2, RASIP1, RBFOX1, RERE, RFESD, RGS6, RIMS1, RIN2, RNLS, RNPEPL1, ROBO2, RPGRIP1L, RPN2, RPRD2, RPS6KA2, RPS6KL1, RPTOR, RSRC1, RTN1, RXRG, RYR2, SCN2A, SCUBE2, SEC11A, SEMA3A, SESTD1, SHANK2, SHISA9, SHLD1, SIAE, SLC25A17, SLC25A36, SLC30A9, SLC35F2, SLC35F4, SLC44A2, SLC4A10, SLC8A3, SLIT1, SMIM8, SMYD3, SNAP91, SNORC, SORCS2, SORCS3, SOX5, SP4, SPPL3, SPTLC1, SRPK2, SSBP2, ST3GAL1, STAG1, STARD9, STK4, STX2, SVEP1, SYNE1, TAFA5, TCAIM, TCF3, TCF4, TCF7L2, TDRD9, TENM2, TENM4, THOC7, THSD7A, TLE4, TMEM131, TMEM132B, TMEM132C, TMEM219, TMPRSS5, TOGARAM2, TOP6BL, TRANK1, TRIM42, TSHZ2, TSNARE1, TTLL6, UBAP2, UXS1, WDR49, WHRN, WNK2, WSCD2, WWOX, ZBTB20, ZCCHC2, ZCCHC7, ZFPM2, ZMIZ1, ZNF385D, ZNF577, ZNF615, ZNF740, ZNF804A, ZNF93, ZSCAN31, ZZEF1
Column: supp_gr.275515.121_Supplemental_Table_S5.xlsx-BD_GWAS_download_and_blocks-SNP_GENE_IDS
Caption: Supplemental Material

Genes (403): ABI3BP, ACP5, ADCY3, AFF1, AGBL2, AHI1, AKAP13, ALDH1L1, ALPK2, ANKRD55, APOA5, ARHGAP26, ARHGEF10, ARHGEF3, ARL11, ASAP2, ASF1A, ATF1, ATP6V1G3, ATXN1, AXDND1, B4GALT5, BACH2, BAK1, BATF, BATF3, BCAS1, BCL10, BCL2, BCL2L11, BCL6, BCL9L, BHLHE40, BICD1, BTNL2, C1GALT1, C1orf52, CAMK2G, CARD11, CASP8, CBFA2T3, CBLB, CBLN2, CCDC12, CCL22, CCR4, CD2, CD200R1, CD226, CD28, CD40, CD48, CD58, CD6, CD69, CD86, CDH3, CDHR3, CENPC, CENPO, CHD7, CHRND, CHST12, CIMAP1B, CLDN7, CLEC16A, CLEC2D, CLSTN2, CMC1, CNR2, COG6, CPAMD8, CR1L, CRTAP, CSF2RB, CSGALNACT2, CSMD1, CTSH, CUEDC1, CXCR4, CXCR5, CYP24A1, DDAH1, DDX6, DIPK1A, DIRAS2, DKKL1, DLL4, DNMT3A, DOCK10, DPP4, DRAP1, DSC1, EGFL6, ELMO1, EN1, ENTHD1, EOMES, EPPK1, EPS15L1, ERG, ESPN, ETS1, ETV3L, ETV7, EVI5, EXOC2, EXTL2, FAM167A, FAM167B, FAM221B, FAM241A, FAM76B, FBXO45, FCRL1, FCRL3, FOXG1, FOXO3, FOXP1, FPR2, FRMD6, FUCA2, FUT8, GALC, GARIN3, GATA3, GFI1, GIMAP6, GPC5, GPR65, GRB2, GRHL3, HACE1, HBS1L, HHEX, HLA-B, HLA-C, HLA-DQA1, HLA-DQA2, HLA-DQB1, HLA-DRA, HLA-DRB1, HORMAD1, HOXA1, HTR3A, IFI30, IFITM3, IFNGR2, IGF2R, IGSF23, IKZF1, IKZF2, IKZF3, IL10RB, IL12A, IL12B, IL20RA, IL22RA2, IL2RA, IL6, IL7R, ILDR1, INAVA, INTS8, IP6K3, IQCB1, IQGAP1, IRF8, ITPR1, ITPR3, JADE2, JAK1, JARID2, JAZF1, KCNB2, KCNIP1, KCP, KIF1B, KIF27, KLF3, KLF6, L3MBTL3, LBH, LCK, LCN6, LEF1, LIMK2, LIPG, LPCAT1, LPP, LRP2, LRRC34, LTBR, LY86, LZTFL1, MAF, MALT1, MAMSTR, MANBA, MAP3K14, MAPK1, MAPK10, MAPK3, MAZ, MCL1, MCTP1, MEF2C, MERTK, MET, MGAT5, MINK1, MLANA, MLLT10, MMEL1, MMP10, MN1, MPHOSPH9, MPO, MPV17L2, MRGPRE, MSI2, MTHFR, MXI1, MYB, MYBPC3, MYC, MYNN, MYO5B, NAB1, NADK, NCF4, NCKAP5, NCOA2, NCOA5, NCOR2, NDFIP1, NFKBIZ, NGRN, NLRC5, NLRP11, NPEPPS, NR1D1, NUBPL, NUDT12, OLIG3, OS9, PAPOLG, PDE3B, PDE4A, PDE4B, PDZRN4, PHGDH, PHKG1, PHLDB1, PITPNM2, PLCL2, PLEK, PLEKHG5, PLXNC1, POPDC3, POU2AF1, PRDX5, PREP, PRICKLE1, PRKRA, PRM1, PRR5L, PRXL2B, PTEN, PTGER4, PTPN11, PUS10, PVR, PXT1, QTMAN, RAB38, RAD51B, RASGEF1A, RASGRP1, RCL1, RCOR1, RDX, RELN, RFK, RGCC, RGS1, RGS14, RGS21, RHOH, RMI2, RNASEL, RORA, RPAP2, RPL5, RPS6KA5, RPS6KB1, RRAS2, RREB1, RUNX3, S1PR1, SAE1, SAMD12, SCAF11, SCAMP2, SETD1A, SFMBT1, SGCD, SGSM2, SH2B3, SH3BP2, SH3GL2, SHMT1, SIDT1, SLAMF1, SLAMF7, SLC15A2, SLC25A36, SLC2A4RG, SLC30A7, SLC44A2, SLC6A16, SLC7A10, SLC7A6OS, SLC9A8, SLC9B1, SMARCA4, SMG6, SOCS1, SOX8, SP140, SPMIP7, SPRED2, STAT3, STAT4, SUMF1, SVIL, SYDE2, SYK, TAGAP, TBX6, TCF7, TEF, TERT, TET2, TGFBR3, THADA, THEMIS, TIMMDC1, TLL1, TMEM130, TMEM244, TMEM47, TMEM74B, TNFAIP3, TNFAIP8, TNFRSF14, TNFRSF1A, TNFSF14, TNIP2, TNIP3, TNPO2, TOX2, TRAF3, TREH, TRIM14, TRIM2, TRIM71, TSBP1, TSFM, TTC28, TXK, TYK2, UBASH3B, UBE2E3, UBXN6, UCK2, UNK, VANGL2, VAV2, VCAM1, VMP1, VTI1A, VWA8, WDR7, WWOX, YWHAG, ZBTB38, ZBTB46, ZBTB7B, ZC2HC1A, ZC3HAV1, ZFHX3, ZFP36L1, ZHX3, ZIC1, ZMIZ1, ZNF217, ZNF365, ZNF433, ZNF438, ZNF652, ZNHIT3, ZPLD1
Column: supp_gr.275515.121_Supplemental_Table_S5.xlsx-MS_GWAS_download-REPORTED_GENE_S
Caption: Supplemental Material

Genes (209): ADAMTSL1, ADCY3, AFF1, AGBL2, AHI1, ALDH1L1, ALPK2, ANKRD55, ARHGEF3, ASAP1, ATXN1, AXDND1, BACH2, BATF, BCL2, BICD1, BRINP1, C1GALT1, CASP8, CBLB, CD226, CD40, CD58, CD6, CD69, CD86, CDC37, CDH3, CENPO, CHST12, CLEC16A, CLSTN2, COG6, CPAMD8, CR1L, CRTAP, CSF2RB, CSGALNACT2, CSMD1, CUEDC1, CXCR5, CYP24A1, DDAH1, DIPK1A, DKKL1, DNMT3A, DOCK10, EGFL6, ELMO1, EPS15L1, ERG, ESPN, ETS1, ETV6, ETV7, EVI5, EXOC2, FAM167A, FAM241A, FCRL1, FCRL3, FOXO3, FPR1, GALC, GATA3, GFI1, GNG2, GPC5, GRB2, GRHL3, HACE1, HTR3A, IGF2R, IKZF3, IL2RA, IL7R, INAVA, IP6K3, IQCB1, IQGAP1, ITPR3, JADE2, JAK1, JAZF1, KCNIP1, KIF1B, L3MBTL3, LBH, LEF1, LEKR1, LIMK2, LOC400499, LPP, LRP2, LRRC34, LZTFL1, MANBA, MAPK1, MAPK10, MARCHF1, MCTP1, MERTK, MET, MGAT5, MINK1, MPHOSPH9, MPV17L2, MSI2, MTHFR, MXI1, MYBPC3, MYNN, MYO5B, NAB1, NCKAP5, NCOA2, NCOA5, NCOR2, NDFIP1, NLRC5, NLRP11, NPEPPS, NR1D1, PALM2AKAP2, PCSK5, PDE4B, PDZRN4, PHACTR2, PHGDH, PHKG1, PHLDB1, PITPNM2, PLEKHG5, PLXNC1, POU2AF1, PRR5L, PTPN11, PUS10, PXT1, QTMAN, RASGEF1A, RASGRP1, RELN, RGCC, RGS14, RMI2, RNASEL, RORA, RPAP2, RPS6KA5, RPS6KB1, RREB1, RUNX3, SAE1, SCAMP2, SETD1A, SGCD, SGSM2, SH3BP2, SIDT1, SKAP2, SLAMF7, SLC15A2, SLC2A4RG, SLC30A7, SLC44A2, SLC9A8, SLC9B1, SMARCA4, SP140, STAT3, STAT4, SUMF1, SVIL, SYT14, TBX6, TEF, TERT, TET2, TGFBR3, TIMMDC1, TLL1, TNFAIP8, TNFRSF1A, TNFSF14, TNIP3, TNPO2, TOX2, TRAF3, TRIM14, TRIM2, TTC28, TXK, TYK2, UCK2, UNK, VANGL2, VAV2, VMP1, VTI1A, WWOX, YWHAG, ZBTB38, ZBTB46, ZC3HAV1, ZFP36L1, ZHX3, ZMIZ1, ZNF627
Column: supp_gr.275515.121_Supplemental_Table_S5.xlsx-MS_GWAS_download-SNP_GENE_IDS
Caption: Supplemental Material

Genes (7): BARD1, CPZ, HACE1, LIN28B, LMO1, MMP20, TP53
Column: supp_gr.275515.121_Supplemental_Table_S5.xlsx-Neurobl_GWAS_download_and_block-REPORTED_GENE_S
Caption: Supplemental Material

Genes (7): BARD1, HACE1, LIN28B, LMO1, MMP20, RSRC1, TP53
Column: supp_gr.275515.121_Supplemental_Table_S5.xlsx-Neurobl_GWAS_download_and_block-MAPPED_GENE; supp_gr.275515.121_Supplemental_Table_S5.xlsx-Neurobl_GWAS_download_and_block-SNP_GENE_IDS
Caption: Supplemental Material

Genes (644): ABCA5, ABCB1, ACSBG1, ACTL7A, ADAM10, ADAMTS16, ADAMTSL3, ADCK1, ADCY1, ADGRE3, ADGRL2, ADGRV1, AFF3, AGAP1, AGBL1, AGBL4, AGO4, AIG1, AKAP6, AKT3, ALMS1, AMBP, AMBRA1, ANK3, ANKRD36, ANO4, APBA1, ARHGAP1, ARHGAP31, ARHGAP40, ARHGEF10L, ARHGEF26, ARHGEF28, ARL3, ASAP1, ATF7IP, ATP2A2, ATP2B2, ATP6V1E2, ATXN1, ATXN7L1, AXDND1, B9D1, BACE2, BANK1, BBX, BCAR3, BCL11A, BCL11B, BCL9, BICC1, BMAL1, BMPR1B, BNIP3L, BRD1, BRD3, BTN2A1, BTN2A2, BTN3A1, BTN3A2, C11orf21, C1orf167, C3orf38, CA12, CABLES1, CACNA1B, CACNA1D, CACNA1I, CACNA1S, CACNA2D2, CACNB2, CADM2, CALN1, CAMK1D, CAMKMT, CAPN2, CARMIL1, CAV2, CBLB, CCDC102B, CCDC122, CCDC170, CCDC192, CDH11, CDH13, CEACAM21, CENPM, CEP41, CFAP58, CHCHD6, CHRNA2, CHRNA3, CHRNA5, CIB4, CIRSR, CLCN3, CLEC17A, CLIP1, CLSTN3, CNKSR2, CNNM2, CNOT1, CNTN1, CNTN2, CNTN4, CNTNAP5, COL12A1, COL21A1, COL25A1, COL26A1, COLGALT2, COMMD10, COMT, COQ10B, CR1, CR1L, CRB1, CSMD1, CTNNA2, CTNNA3, CUL3, CUX1, CWC22, CWH43, CYB561D1, CYP26B1, DACH1, DAW1, DCAF1, DCC, DENND2B, DENND4A, DENND5B, DENND6B, DGKB, DGKI, DGKZ, DKK3, DLG2, DLGAP2, DMAC1, DMKN, DMTF1, DNAH1, DNAH8, DNAJB5, DNAJC11, DOCK3, DOCK4, DOP1A, DOP1B, DPF1, DPP10, DPYD, DST, EBNA1BP2, EDIL3, EEFSEC, EEPD1, EFHC1, EFNA5, EFR3B, EIF3F, ELAC2, ELAVL4, EMX1, ENOX1, EPC2, EPHA5, EPN2, ERCC8, ERLIN1, ESR2, ETF1, EVL, EXOC4, EYS, F2, FADS2, FAM120A, FAM177A1, FAM178B, FANCA, FAP, FARSB, FAT3, FBXO11, FER, FES, FEZ1, FGFR1, FHIT, FMN2, FOXO3, FOXP2, FRMD4B, FRMD5, FRY, FSTL5, FTCDNL1, FURIN, FXR1, FYCO1, FYN, GABBR2, GALNT10, GALNT13, GALNT2, GAS7, GID4, GIGYF1, GIGYF2, GLG1, GLIS3, GLT8D1, GMIP, GNG7, GPC6, GPM6A, GRAMD1B, GRB10, GRIA1, GRID1, GRIK1, GRIK4, GRIN2A, GRM7, GRTP1, GSAP, GSDME, GVQW3, H2AC14, H2BC15, HCN1, HCRTR2, HDAC4, HECW2, HFE, HHAT, HIBCH, HIP1R, HLA-DRB5, HS3ST4, HS6ST1, HS6ST3, HYKK, IGF2BP3, IGSF11, IGSF9B, IL17B, IL1RAPL1, IMMP2L, INHBA, IP6K3, IPO8, IQANK1, IQGAP2, ITIH1, ITIH3, ITPR3, JAKMIP3, JAM3, KALRN, KATNAL2, KCNB1, KCNN2, KDM3B, KDM4C, KHDRBS2, KIAA1217, KIF21B, KIF26B, KIF5C, KIFBP, KIT, KLF12, KLF6, KLHL29, KSR2, LEMD2, LETM2, LHFPL3, LIMA1, LIMK2, LIN28B, LINGO1, LIPC, LMO7, LOC124906010, LPP, LRFN5, LRP1B, LRP4, LRRN2, LRRTM4, LSM1, LTN1, LUZP2, MAGI2, MAIP1, MAML2, MAML3, MAN2A1, MAP4, MAPKAPK3, MARK2, MAU2, MDK, MECR, MEF2C, MEGF10, MGLL, MINDY2, MKNK1, MMP16, MPC2, MPHOSPH9, MPP4, MRTFA, MSANTD1, MSI2, MSR1, MTHFD1L, MTRFR, MTUS2, MUC22, MYO18A, NAB2, NAV2, NBEA, NCAM1, NDRG4, NDUFAF2, NEGR1, NEK1, NEURL1, NFATC2, NFATC3, NFIB, NFKB1, NFS1, NGEF, NKAIN2, NKAPL, NLGN1, NLGN4X, NLRC5, NOL4, NOS1, NPAS3, NPC1, NR3C2, NRG1, NRG2, NRG3, NRGN, NRP1, NRXN1, NSD3, NSG1, NSMCE2, NSUN6, NT5C2, NTM, NTRK3, NXN, OLFM4, OPCML, OPRD1, OSBPL10, OSCP1, OSMR, OTUD7A, OXR1, PAK2, PALB2, PALS2, PBRM1, PCBP3, PCDH12, PCDH15, PCDH17, PCDH7, PCDH9, PCLO, PCNX1, PCNX3, PCSK5, PDE4B, PDIA6, PECR, PEPD, PHACTR2, PHACTR3, PHF20, PIGO, PIK3C2A, PIK3C2G, PIM3, PITPNM2, PJA1, PLA2G15, PLA2G4A, PLAA, PLCB1, PLCB2, PLCB4, PLCH2, PLCL1, PLD1, PMFBP1, POC1B, POM121L2, POMT2, POU6F2, PPP1R13B, PPP1R16B, PPP2R2B, PPP2R3A, PRDM14, PRKD1, PRKG1, PRKN, PRLR, PRMT8, PRPF3, PRPF40B, PSD3, PTGIS, PTPN13, PTPN6, PTPRD, PTPRF, PTPRG, PTPRN2, PTPRT, PXDNL, QPCT, RAB11FIP5, RAB3IL1, RAB8B, RAI1, RALGAPA1, RALGPS1, RAP1A, RAPGEF4, RARG, RASGEF1B, RASGRF2, RASSF1, RBFOX1, RBM23, RBM6, RELN, RENBP, RERE, RFESD, RFT1, RGL1, RGS6, RHBDL3, RICTOR, RIMS1, RIT1, RMND5A, RNF135, ROBO2, RORA, RP1, RPN2, RPS6KL1, RPTOR, RSRC1, RTKN2, RTN1, RUSC2, RYR3, SAMD4A, SATB2, SCAF1, SCAND3, SCAPER, SCN8A, SCUBE2, SEH1L, SEMA3A, SEMA6D, SF3B1, SFTA2, SFXN5, SGCD, SGCE, SGCZ, SGK1, SH3GL3, SHANK3, SHC4, SHISA6, SHISA9, SIGLEC15, SIPA1L2, SKAP1, SLC14A2, SLC17A3, SLC17A4, SLC17A6, SLC1A1, SLC30A9, SLC35F2, SLC39A8, SLC45A1, SLC47A2, SLC4A10, SLC5A10, SLC66A2, SLC7A6OS, SLC9B1, SLC9B2, SLCO1B3-SLCO1B7, SLCO6A1, SMG6, SMPD3, SMYD3, SNAP91, SNAPC3, SNORC, SNX29, SORCS3, SOX5, SP4, SPAG16, SPATA6L, SPATS2L, SPECC1, SPG7, SPHKAP, SPOCK1, SPPL3, SPRED2, SPTLC1, SRPK2, SRR, ST3GAL1, STAG1, STAU1, STK4, STUM, STX2, STXBP5L, SUFU, SYNE1, SYNGAP1, TACC2, TAOK2, TBC1D5, TBX1, TBXAS1, TCAIM, TCERG1L, TCF4, TCF7L2, TDRP, TEAD1, TEK, TENM2, TENM3, TENM4, TEP1, TET2, TGFBRAP1, THOC7, THRB, TMEM132D, TMEM178B, TMEM182, TMEM219, TMEM245, TMPRSS5, TMTC1, TNIK, TOX, TRAF3, TRANK1, TRAPPC3, TRPM6, TSNARE1, TSPAN18, TSPAN2, TTC12, TTLL11, TTLL6, TTYH3, TUSC3, TWF2, USP24, UXS1, VIPAS39, VPS45, VRK2, WBP1L, WSCD2, XKR6, XYLB, YPEL1, YWHAG, ZBBX, ZBED4, ZBTB7B, ZCCHC14, ZCCHC17, ZCCHC7, ZDHHC2, ZDHHC20, ZDHHC8, ZEB2, ZFAND2B, ZFAND6, ZFHX3, ZFPM2, ZFTRAF1, ZFYVE28, ZKSCAN3, ZKSCAN4, ZMIZ1, ZNF362, ZNF385B, ZNF473, ZNF536, ZNF611, ZNF615, ZNF618, ZNF638, ZNF665, ZNF740, ZNF804A, ZNF823, ZNF883, ZNF93, ZP1, ZSCAN23, ZSCAN31, ZSCAN9, ZSWIM6, ZZEF1
Column: supp_gr.275515.121_Supplemental_Table_S5.xlsx-Schiz_GWA_download-SNP_GENE_IDS
Caption: Supplemental Material

Genes (40): ABHD17B, ADGRF4, BCKDK, BCL11B, BIN1, CCDC81, CCDC83, CCDC89, CD2AP, CDV3, CRAT, CYP27C1, EED, EXOC6B, GOLGA5, HIKESHI, ICE2, ITGB1BP2, KAT8, ME3, OGT, PACC1, PAPLN, PAX6, PICALM, PRSS23, PRSS36, PRSS53, PRSS8, PSEN1, RBM25, SCAF11, STX4, SYTL2, TAF1, TBR1, TNFRSF21, UTP20, VKORC1, ZNF646
Column: supp_gr.275515.121_Supplemental_Table_S4.xlsx-DESeq2_CapCD2AP-SVA-KO_Ensembl-Gene_ID; supp_gr.275515.121_Supplemental_Table_S4.xlsx-DESeq2_CapCD2AP-SVA-KO_Ensembl-Gene_name
Caption: Supplemental Material

Genes (42): ABHD17B, ADGRF4, BCKDK, BCL11B, BIN1, CCDC81, CCDC83, CCDC89, CD2AP, CDV3, CRAT, CYP27C1, EED, EOMES, EPRS1, EXOC6B, GOLGA5, HIKESHI, ICE2, ITGB1BP2, KAT8, ME3, OGT, PACC1, PAPLN, PAX6, PICALM, PRSS23, PRSS36, PRSS53, PRSS8, PSEN1, RBM25, SCAF11, STX4, SYTL2, TAF1, TBR1, TNFRSF21, UTP20, VKORC1, ZNF646
Column: supp_gr.275515.121_Supplemental_Table_S1.xlsx-Capture_GeneTargets-Gene_targets_for_the_Capture_RNAseq_of_CD2AP-SVA-KO_cortical_organoids
Caption: Supplemental Material

Paper: PMC8997352
